Paper: PMC7352164
Source: Rummagene, which extracts columns of genes from supplementary tables. Genes are given as human symbols even where the study used another organism, and not in the table's order.

Column: cancers-12-01663.nxml--Protein
Caption: function, due to loss-of-function mutations and aberrantly spliced variants in HCC, have been reported (**Table 1**)  Mechanisms of chemoresistance type 1 (MOC-1) and 2 (MOC-2) to drugs clinically used in HCC (hepatocellular carcinoma)Uptake Carriers (MOC-1a)OCT1SLC46A3Export Pumps (MOC-1b)BCRPMDR1MRP3Drug Metabolism (MOC-2)CYP3A4CYP3A5DPDUGT1A1UGT1A9
Genes (8): ABCC3, ABCG2, CYP3A4, CYP3A5, DPYD, SLC46A3, UGT1A1, UGT1A9
